Paper: PMC12175430
Gene lists read by software from the paper's tables and supplementary files (Rummagene). Names were converted to human gene symbols, whatever the organism studied; row order is not kept.

Column: 13046_2025_3435_MOESM2_ESM.xlsx-TableS2-Unnamed_2
Genes (14): AIF1, ARHGEF6, CLK4, ESRP1, PSMD12, RHOQ, RNASE6, RNF11, SEMA4G, SNRPB, SPATA2, TRIM22, TSC22D3, VIL1

Column: 13046_2025_3435_MOESM2_ESM.xlsx-TableS4-The_565_ferroptosis-related_genes
Genes (489): ABCC1, ABCC5, ABHD12, ACADSB, ACO1, ACOT1, ACSF2, ACSL1, ACSL3, ACSL4, ACVR1B, ADAM23, ADAMTS13, ADIPOQ, AEBP2, AGPAT3, AGPS, AHCY, AIFM2, AKR1C1, AKR1C2, AKR1C3, AKT1S1, ALB, ALDH3A2, ALOX12, ALOX12B, ALOX15, ALOX15B, ALOX5, ALOXE3, AMN, ANGPTL7, ANO6, AQP3, AQP5, AQP8, AR, ARF6, ARRDC3, ASAH2, ASNS, ATF2, ATF3, ATF4, ATG13, ATG16L1, ATG3, ATG4D, ATG5, ATG7, ATM, ATP5MC3, ATP6V1G2, AURKA, BACH1, BAP1, BCAT2, BECN1, BEX1, BID, BMAL1, BNIP3, BRD2, BRD3, BRD4, BRD7, BRDT, BRPF1, CA9, CAMKK2, CAPG, CARS1, CAV1, CBR1, CBS, CCDC6, CD44, CD82, CDC25A, CDCA3, CDH1, CDKN1A, CDKN2A, CDO1, CEBPG, CFL1, CGAS, CHAC1, CHMP1A, CHMP5, CHMP6, CHP1, CIRBP, CISD1, CISD2, CISD3, CLTRN, COPZ1, COX4I2, CP, CPEB1, CREB1, CREB3, CREB5, CS, CTSB, CXCL2, CYB5R1, CYBB, CYGB, CYP4F8, DAZAP1, DCAF7, DDIT3, DDIT4, DDR2, DECR1, DHCR7, DHODH, DLD, DNAJB6, DPEP1, DPP4, DRD4, DRD5, DUOX1, DUOX2, DUSP1, ECH1, EGFR, EGLN2, EGR1, EIF2AK4, EIF2S1, ELAVL1, ELOVL5, EMC2, ENO3, ENPP2, EPAS1, ETV4, EZH2, FABP4, FADS1, FADS2, FANCD2, FAR1, FBXW7, FGF21, FH, FLT3, FNDC5, FOXO4, FTH1, FTL, FTMT, FURIN, FXN, FZD7, G6PD, GABARAPL1, GABARAPL2, GABPB1, GALNT14, GCH1, GCLC, GDF15, GJA1, GLRX5, GLS2, GOT1, GPAT4, GPT2, GPX2, GPX4, GRIA3, GSK3B, GSTM1, GSTZ1, HAMP, HAVCR1, HBA1, HCAR1, HDDC3, HELLS, HERPUD1, HIC1, HIF1A, HILPDA, HMGB1, HMOX1, HNF4A, HRAS, HSD17B11, HSF1, HSPA5, HSPB1, IDH1, IDH2, IDO1, IFNA1, IFNA10, IFNA13, IFNA14, IFNA16, IFNA17, IFNA2, IFNA21, IFNA4, IFNA5, IFNA6, IFNA7, IFNA8, IFNG, IL1B, IL33, IL6, INTS2, IREB2, ISCU, JDP2, JUN, KDM3B, KDM4A, KDM5A, KDM5C, KDM6B, KEAP1, KIF20A, KLF2, KLHDC3, KLHL24, KMT2D, KRAS, LAMP2, LCE2C, LCN2, LGMN, LIFR, LIG3, LONP1, LPCAT3, LPIN1, LRRFIP1, LURAP1L, LYRM1, MAFG, MAP1LC3A, MAP3K11, MAP3K14, MAP3K5, MAPK1, MAPK14, MAPK3, MAPK8, MAPK9, MAPKAP1, MARCHF5, MDM2, MDM4, MEF2C, METTL14, MFN2, MGST1, MIB1, MIB2, MICU1, MIOX, MLLT1, MLST8, MMD, MMP13, MPC1, MS4A15, MT1G, MT3, MTCH1, MTDH, MTF1, MTOR, MUC1, MYB, MYCN, NCF2, NCOA3, NCOA4, NDRG1, NEDD4, NEDD4L, NF2, NFE2L2, NFS1, NGB, NNMT, NOS2, NOX1, NOX3, NOX4, NOX5, NQO1, NR1D1, NR1D2, NR4A1, NR5A2, NRAS, NT5DC2, NUPR1, OSBPL9, OTUB1, OXSR1, P4HB, PANX1, PANX2, PAQR3, PARK7, PARP1, PARP10, PARP11, PARP12, PARP14, PARP15, PARP16, PARP2, PARP3, PARP4, PARP6, PARP8, PARP9, PCK2, PDK4, PDSS2, PEBP1, PEDS1, PEX10, PEX12, PEX2, PEX3, PEX6, PGD, PGRMC1, PHF21A, PHKG2, PIEZO1, PIK3CA, PIR, PLA2G6, PLIN2, PLIN4, PML, POM121L12, POR, PPARA, PPARD, PPARG, PPP1R13L, PRDX1, PRDX6, PRKAA1, PRKAA2, PRKCA, PROK2, PROM2, PRR5, PSAT1, PTEN, PTGS2, PTPN18, PTPN6, QSOX1, RARRES2, RB1, RBMS1, RELA, RGS4, RICTOR, RIPK1, RPL8, RPTOR, RRM2, SAT1, SCD, SCP2, SELENOI, SELENOS, SENP1, SESN2, SETD1B, SIAH2, SIRT1, SIRT2, SIRT3, SIRT6, SLC11A2, SLC16A1, SLC1A4, SLC1A5, SLC25A28, SLC2A1, SLC2A12, SLC2A14, SLC2A3, SLC2A6, SLC2A8, SLC38A1, SLC39A14, SLC39A7, SLC3A2, SLC40A1, SLC7A11, SLC7A5, SMAD7, SMG9, SMPD1, SNCA, SNX4, SNX5, SOCS1, SOX2, SP1, SQSTM1, SRC, SREBF1, SREBF2, SRSF9, SRXN1, STAT3, STEAP3, STING1, STK11, STMN1, SUV39H1, TAFAZZIN, TBK1, TERT, TF, TFAM, TFAP2A, TFAP2C, TFR2, TFRC, TGFB1, TGFBR1, TIMM9, TIMP1, TLR4, TMBIM4, TMSB4X, TMSB4Y, TNFAIP3, TOR2A, TP53, TP63, TRIB2, TRIB3, TRIM21, TRIM26, TRIM46, TSC1, TSC22D3, TTPA, TUBE1, TXN, TXNIP, TXNRD1, TYRO3, UBC, ULK1, ULK2, USP11, USP35, USP7, VCP, VDAC2, VDR, VEGFA, VLDLR, WIPI1, WIPI2, WWTR1, XBP1, YAP1, YTHDC2, YWHAE, YY1AP1, ZEB1, ZFP36, ZFP69B, ZNF419

Column: 13046_2025_3435_MOESM2_ESM.xlsx-TableS5-The_229_overlapped_ferroptosis-related_genes
Genes (221): ACSF2, ACSL1, ACSL3, AGPS, AHCY, AKR1C1, AKR1C2, AKR1C3, ALOX5, AQP3, AR, ARRDC3, ATG4D, ATG7, ATM, BACH1, BAP1, BCAT2, BID, BMAL1, BNIP3, BRD3, BRD4, CA9, CAPG, CAV1, CBR1, CBS, CD82, CDC25A, CDKN2A, CEBPG, CFL1, CGAS, CHAC1, CHMP1A, CHMP5, CHMP6, CIRBP, CISD1, CISD2, CLTRN, COPZ1, CP, CREB1, CREB5, CTSB, CYB5R1, CYBB, DDIT4, DDR2, DHCR7, DLD, DNAJB6, EGFR, EGLN2, EGR1, EIF2S1, ELAVL1, ELOVL5, EMC2, ENO3, FADS1, FADS2, FAR1, FOXO4, FTL, FURIN, FXN, G6PD, GABARAPL1, GABPB1, GCH1, GCLC, GLS2, GPT2, GPX4, GSK3B, GSTM1, HDDC3, HELLS, HIC1, HMOX1, HNF4A, HSD17B11, HSPA5, HSPB1, IDH1, IDH2, IDO1, IL6, INTS2, ISCU, JDP2, KDM4A, KDM5C, KDM6B, KIF20A, KLHDC3, KRAS, LCN2, LONP1, LPIN1, LRRFIP1, LURAP1L, LYRM1, MAFG, MAP3K11, MAP3K14, MAPK3, MAPKAP1, MARCHF5, MDM2, MIB2, MLLT1, MPC1, MTCH1, MTDH, MUC1, NCF2, NCOA4, NDRG1, NNMT, NQO1, NR1D2, NR4A1, NRAS, OXSR1, PANX1, PANX2, PAQR3, PARK7, PARP1, PARP10, PARP16, PARP2, PARP6, PCK2, PDK4, PEBP1, PEDS1, PEX10, PEX6, PHF21A, PHKG2, PIEZO1, PIR, PLA2G6, PLIN2, PLIN4, PML, POR, PPARA, PPARD, PPP1R13L, PRKAA1, PRKAA2, PROM2, PRR5, PTGS2, PTPN6, QSOX1, RB1, RIPK1, RPTOR, RRM2, SAT1, SCD, SELENOS, SESN2, SETD1B, SIRT1, SIRT2, SIRT3, SIRT6, SLC16A1, SLC1A5, SLC2A1, SLC2A3, SLC2A6, SLC2A8, SLC38A1, SLC39A7, SLC7A11, SLC7A5, SMAD7, SMG9, SMPD1, SNCA, SRC, STAT3, STK11, TBK1, TERT, TF, TFAM, TFAP2A, TFAP2C, TFRC, TGFB1, TIMP1, TLR4, TMBIM4, TMSB4X, TNFAIP3, TOR2A, TRIM21, TSC22D3, TTPA, TUBE1, TXNIP, TYRO3, ULK1, ULK2, USP11, USP35, USP7, WIPI1, WIPI2, ZFP36, ZNF419
